Paper: PMC8931204
Source: Rummagene, which extracts columns of genes from supplementary tables. Genes are given as human symbols even where the study used another organism, and not in the table's order.

Column: Table_4.xlsx-Sheet1-Gene; Table_3.xlsx-drugCor-Gene; Table_5.xlsx-drugCor-gene
Caption: were sealed, subsequently observed, and photographed. The detailed primary antibody information is provided in **Supplementary Table 4**  The detailed information of primary antibodies used in the study  Click here for additional data file
Genes (5): CPS1, DYNC1H1, MAP2, MKI67, PTPRB

Column: Table_1.xlsx-Sheet1-The_top_mutation_genes_of_HCC_from_TCGA
Caption: mutation genes of HCC retrieved from TCGA and the ICGC databases are presented in **Supplementary Table 1**  The top mutant genes of HCC retrieved from TCGA and ICGC databases and corresponding mutation number  Click here for additional data file
Genes (497): ABCA12, ABCA13, ABCA4, ABCB5, ABCC8, ACACB, ADAM12, ADAMTS12, ADAMTS19, ADAMTS20, ADAMTS9, ADCY2, ADCY8, ADGRG4, ADGRL3, ADGRL4, ADGRV1, AFF2, AHCTF1, AHNAK, AHNAK2, AKAP6, ALB, ALMS1, AMPH, ANK2, ANKHD1-EIF4EBP3, ANKRD12, ANO4, AOX1, APC, APOB, ARHGEF17, ARID1A, ARID1B, ARID2, ASCC3, ASH1L, ASPM, ASTN1, ATG2B, ATM, ATP10B, ATP2B2, ATP8A1, ATP8A2, ATR, ATRNL1, AXIN1, B4GALNT3, BAP1, BIRC6, BLTP1, BPTF, BRD7, BRINP2, BRINP3, BSN, C2CD3, C3, CACNA1A, CACNA1B, CACNA1C, CACNA1E, CACNA1S, CACNA2D1, CADPS, CAND1, CARD11, CCDC178, CCDC80, CCSER1, CDH18, CDH7, CDH9, CDKN2A, CELSR1, CELSR2, CELSR3, CENPE, CENPF, CEP250, CEP290, CEP295, CFAP46, CFAP47, CFAP54, CFAP61, CHD5, CHD9, CHL1, CHPF, CHRM3, CILP2, CLCA1, CLSTN2, CNGA3, CNTLN, COBLL1, COL11A1, COL12A1, COL16A1, COL19A1, COL22A1, COL3A1, COL4A5, COL5A1, COL6A3, COL6A5, COL6A6, COL7A1, COPA, CPAMD8, CPS1, CR1, CR2, CRB1, CSMD1, CSMD2, CSMD3, CTNNA2, CTNNB1, CTNND2, CTTNBP2, CUBN, CUL9, DCC, DCDC1, DCHS1, DCHS2, DDX50, DENND3, DHX9, DMBT1, DMD, DMXL1, DNAH1, DNAH10, DNAH17, DNAH2, DNAH3, DNAH5, DNAH6, DNAH7, DNAH8, DNAH9, DOCK10, DOCK2, DOCK8, DSCAM, DSCAML1, DST, DYNC1H1, DYNC2H1, DYSF, EEF1A1, EGFLAM, EIF2AK4, EML5, ENGASE, EP300, EPB41L3, EPG5, EPHA3, EPHA4, EPPK1, ERBB4, EVC2, EVPL, EYS, F5, FAM47A, FANCM, FASN, FAT2, FAT3, FAT4, FBN1, FBN2, FCGBP, FCRL1, FCRL5, FER1L5, FER1L6, FGA, FHAD1, FILIP1, FLG, FLG2, FLNB, FLT4, FMN2, FN1, FNDC1, FRAS1, FREM1, FREM2, FSIP2, GABRG1, GABRQ, GCN1, GLI2, GLI3, GOLGB1, GPR158, GPR63, GRIA1, GRIA2, GRIA4, GRIP1, GRM8, GRXCR1, HDAC9, HECTD1, HECTD4, HECW2, HELZ, HERC2, HIPK3, HMCN1, HRNR, HTT, HUWE1, HYDIN, ICE1, IDH1, IGF1R, IGSF3, IGSF9B, IL21R, INSRR, IRS4, IRX1, IRX4, ITGAD, ITPR1, ITPR3, IVL, JAK1, KANK1, KCNA5, KCNB2, KCNT1, KDR, KEAP1, KIAA1217, KIF19, KIF1B, KIF26A, KIF26B, KIT, KMT2A, KMT2B, KMT2C, KMT2D, KMT2E, KNDC1, KPRP, LAMA1, LAMA2, LAMA3, LAMA5, LILRB5, LRFN5, LRP1, LRP1B, LRP2, LRRC7, LRRIQ1, LRRK2, LRTM3, LTBP1, LY75, MAB21L1, MACC1, MACF1, MAGEL2, MAN2A1, MAP1B, MAP2, MAST4, MCTP2, MED13, MED13L, MEGF8, MGA, MGAM, MKI67, MUC16, MUC17, MUC4, MUC5B, MUC6, MXRA5, MYCBP2, MYH1, MYH14, MYH15, MYH2, MYH4, MYH6, MYH7, MYO10, MYO18A, MYO18B, MYO3A, MYO6, MYO7A, MYOCD, MYT1L, NAV3, NBEA, NCOA6, NCOR2, NEB, NF1, NFE2L2, NID2, NLGN1, NLGN4X, NLRP12, NLRP2, NLRP3, NOS1, NOTCH3, NOTCH4, NPAP1, NPAS3, NRXN1, NSD1, NTRK2, NTRK3, NUP133, NUP214, NYNRIN, OBSCN, OR2J3, OR51G1, OR5L1, OR8H2, OTOGL, PAK5, PATJ, PCDH11Y, PCDH15, PCDH18, PCDH7, PCDH9, PCDHA13, PCDHA5, PCDHA7, PCDHB16, PCDHGA10, PCLO, PCNT, PCNX2, PDE3A, PDZRN3, PHRF1, PIK3CA, PKD1L1, PKHD1, PKHD1L1, PLA2G4A, PLA2R1, PLCB1, PLCB4, PLXNA4, POLQ, POTEE, PREX1, PREX2, PRKDC, PRUNE2, PSD2, PTPN13, PTPRB, PTPRM, PTPRQ, PTPRT, PTPRZ1, PXDNL, RANBP2, RELN, REV3L, RFX7, RGPD4, RIMS1, RNF213, ROBO1, ROBO2, RP1, RP1L1, RPS6KA3, RYR1, RYR2, RYR3, SACS, SAGE1, SALL1, SAMD9, SCN1A, SDK1, SDK2, SEMA3A, SEMA3E, SEMA6D, SETD2, SEZ6L, SF3B1, SI, SIPA1L2, SLC25A12, SLC39A12, SLC6A15, SLC9C1, SLFN11, SLIT2, SLITRK4, SMARCA4, SORCS3, SPEG, SPEN, SPHKAP, SPTA1, SPTBN1, SRCAP, STAB1, SVEP1, SYCP2, SYNE1, SYNE2, TAF1, TAF1L, TCF20, TCHH, TDRD5, TENM1, TENM2, TENM3, TENM4, TET1, TEX2, TG, THADA, THSD7B, TLL1, TLN1, TLN2, TLR8, TMEM132D, TMEM132E, TOGARAM2, TP53, TPO, TRIM66, TRIP12, TRPA1, TRPM6, TRPS1, TTC3, TTN, UNC13C, UNC45B, UNC79, UNC80, USH2A, USP40, VAV3, VCAN, VPS13B, VWA5B2, VWDE, WAPL, WDFY3, WDFY4, WDR17, WDR87, XIRP2, ZDBF2, ZFHX3, ZFHX4, ZFPM2, ZFYVE26, ZNF208, ZNF318, ZNF347, ZNF469, ZNF518A, ZNF521, ZNF536, ZNF578, ZNF638, ZNF804A, ZNF804B, ZNF831, ZNF91

Column: Table_1.xlsx-Sheet1-The_top_mutation_genes_of_HCC_from_ICGC
Genes (499): ABCA1, ABCA12, ABCA13, ABCA9, ABCB5, ABCC2, ABCC8, ACACB, ACAN, ACSS3, ACVR2A, ADAMTS12, ADAMTS19, ADAMTS20, ADAMTS9, ADAMTSL1, ADCY2, ADCY8, ADGB, ADGRB3, ADGRG4, ADGRL3, ADGRV1, AGL, AHNAK, AHNAK2, AK5, AK9, AKAP13, AKAP9, ALB, AMPH, ANK1, ANK2, ANK3, ANKRD12, ANKRD30A, ANKRD36, ANKRD50, APC, APOB, ARAP2, ARFGEF1, ARHGAP29, ARHGAP32, ARHGAP5, ARHGEF12, ARID1A, ARID2, ASH1L, ASXL3, ATAD2B, ATM, ATP10A, ATP10B, ATP13A4, ATP6V1A, ATP8A1, ATR, AXIN1, BAP1, BBS9, BDP1, BICC1, BIRC6, BLTP1, BOC, BPTF, BRAF, BRCA2, BRD7, BRINP1, BRINP2, BRINP3, C10orf71, C3, C5, CACNA1S, CAMTA1, CBL, CBLB, CD5L, CDC42BPA, CDH11, CDH18, CDH7, CDH8, CDH9, CDHR1, CELSR2, CEP152, CEP192, CEP250, CEP290, CEP295, CEP350, CFAP46, CFAP54, CHD1, CHD5, CHD9, CHL1, CMYA5, CNOT1, CNTN1, CNTN5, CNTN6, CNTNAP2, COL11A1, COL12A1, COL14A1, COL19A1, COL1A2, COL22A1, COL24A1, COL5A1, COL5A3, COL6A3, COL6A5, CPS1, CRB1, CSMD1, CSMD2, CSMD3, CSPP1, CTNNA2, CTNNB1, CUBN, CUL9, CYP2E1, DCC, DCDC1, DCHS2, DCLK1, DGKI, DICER1, DMD, DMXL1, DMXL2, DNAH10, DNAH11, DNAH12, DNAH17, DNAH3, DNAH5, DNAH6, DNAH7, DNAH8, DNAH9, DNHD1, DNMT3A, DOCK2, DOCK3, DOP1A, DOP1B, DSCAM, DSCAML1, DSP, DST, DYNC1H1, DYNC2H1, EP300, EPG5, EPHA3, EPHA4, EPHA5, EPHA6, EPHA7, ERAP1, ERBB3, ERBB4, ERBIN, ERRFI1, EYS, F5, FAM186A, FAT2, FAT3, FAT4, FBN1, FBN2, FBN3, FGA, FGG, FHOD3, FLG, FMN1, FMN2, FN1, FRAS1, FREM2, FRYL, FSIP2, GALNT14, GOLGB1, GRIA1, GRID1, GRIN2A, GRM3, GRM7, GUCY2C, HCN1, HECTD1, HECTD4, HELZ, HERC1, HERC2, HIVEP1, HMCN1, HNF4A, HSPG2, HTT, HUWE1, ICE1, IGF1R, IGFN1, ITPR2, ITPR3, JMJD1C, KALRN, KANSL1, KCNJ12, KCNJ16, KCNU1, KEAP1, KIF2B, KMT2C, KMT2D, KRTAP5-11, LAMA1, LAMA2, LAMA3, LARP4, LCT, LIMCH1, LRFN5, LRP1, LRP1B, LRP2, LRRIQ1, LRRK2, LRTM3, LTN1, LYST, MACF1, MAP1A, MAP1B, MAP2, MCTP1, MDC1, MDN1, MED12L, MGAM, MGAM2, MKI67, MME, MMP16, MMUT, MUC12, MUC16, MUC17, MUC19, MUC4, MUCL3, MYCBP2, MYH1, MYH10, MYH14, MYH15, MYH7, MYH8, MYO10, MYO16, MYO18B, MYO3A, MYO6, MYO9A, MYT1L, NALCN, NBAS, NBEA, NCKAP5, NCOR1, NEB, NELL1, NF1, NFAT5, NFE2L2, NID2, NIN, NIPBL, NOS1, NOTCH4, NRK, NRXN1, NRXN2, NRXN3, NWD1, OBSCN, OBSL1, OR5AS1, OTOF, OTOG, OTOGL, PAK5, PAPPA, PARP14, PBRM1, PCDH15, PCDH17, PCDH9, PCDHA11, PCDHB10, PCF11, PCLO, PCNX2, PDE4D, PDE4DIP, PDZD2, PEAK1, PEG3, PER3, PEX5L, PHF3, PIEZO2, PIK3C2B, PIK3R4, PIKFYVE, PKHD1L1, PLCB1, PLCB4, PLCH1, PLCL1, PLEC, PLXNA2, PLXNA4, POLQ, POTEE, PPFIA2, PPIG, PPP1R3A, PRDM16, PRDM9, PREX2, PRKDC, PRRC2C, PRUNE2, PTEN, PTPN13, PTPRB, PTPRC, PTPRD, PTPRK, PTPRQ, RALGAPA2, RALGAPB, RANBP2, RAPGEF4, RASGRF1, RB1, RBBP6, RBFOX1, RELN, RESF1, RICTOR, RIF1, RIMS1, RIMS2, RNF17, RNF213, ROBO1, ROBO2, ROCK1, RP1, RPL22, RPS6KA3, RPTN, RYR1, RYR2, RYR3, SACK1B, SACS, SAFB, SALL3, SBNO1, SCAF11, SCN11A, SCN1A, SCN3A, SCN7A, SDK1, SEC23A, SETBP1, SETD5, SETDB1, SF3B1, SI, SIPA1L2, SLC12A1, SLC4A7, SLC4A8, SLC6A15, SLC6A5, SLC7A11, SLIT2, SMG1, SNRK, SNTG2, SOCS5, SON, SP100, SPAG17, SPATA31D1, SPEN, SPTA1, SPTBN1, STAB2, STARD9, SULF1, SUPT6H, SYCP2, SYNE1, SYNE2, SYT10, TACC2, TCHH, TENM1, TENM3, TENM4, TET1, TEX15, THADA, THSD7B, TMTC2, TNC, TNRC6A, TNRC6B, TOP2A, TOP2B, TOPBP1, TP53, TPO, TRAF6, TRIO, TRIOBP, TRIP11, TRIP12, TRPS1, TRRAP, TSC1, TSC2, TSHZ3, TTC17, TTN, UBR3, UBR4, UBR5, UGT2B10, UNC13A, UNC13C, UNC5C, UNC79, UNC80, UPF2, USH2A, USP15, USP29, USP9X, UTRN, VAV3, VCAN, VPS13B, VPS13C, VPS13D, VPS41, VWDE, WASHC4, WASL, WDR87, WSCD2, WWP1, XIRP2, ZEB1, ZFAT, ZFHX4, ZFPM2, ZIM3, ZNF160, ZNF208, ZNF257, ZNF280D, ZNF292, ZNF451, ZNF462, ZNF638, ZNF729, ZNF804B, ZNF813, ZNF816

Column: Table_1.xlsx-Sheet1-The_intersect_mutation_genes_between_TCGA_and_ICGC
Genes (225): ABCA12, ABCA13, ABCB5, ABCC8, ACACB, ADAMTS12, ADAMTS19, ADAMTS20, ADAMTS9, ADCY2, ADCY8, ADGRG4, ADGRL3, ADGRV1, AHNAK, AHNAK2, ALB, AMPH, ANK2, ANKRD12, APC, APOB, ARID1A, ARID2, ASH1L, ATM, ATP10B, ATP8A1, ATR, AXIN1, BAP1, BIRC6, BLTP1, BPTF, BRD7, BRINP2, BRINP3, C3, CACNA1S, CDH18, CDH7, CDH9, CELSR2, CEP250, CEP290, CEP295, CFAP46, CFAP54, CHD5, CHD9, CHL1, COL11A1, COL12A1, COL19A1, COL22A1, COL5A1, COL6A3, COL6A5, CPS1, CRB1, CSMD1, CSMD2, CSMD3, CTNNA2, CTNNB1, CUBN, CUL9, DCC, DCDC1, DCHS2, DMD, DMXL1, DNAH10, DNAH17, DNAH3, DNAH5, DNAH6, DNAH7, DNAH8, DNAH9, DOCK2, DSCAM, DSCAML1, DST, DYNC1H1, DYNC2H1, EP300, EPG5, EPHA3, EPHA4, ERBB4, EYS, F5, FAT2, FAT3, FAT4, FBN1, FBN2, FGA, FLG, FMN2, FN1, FRAS1, FREM2, FSIP2, GOLGB1, GRIA1, HECTD1, HECTD4, HELZ, HERC2, HMCN1, HTT, HUWE1, ICE1, IGF1R, ITPR3, KEAP1, KMT2C, KMT2D, LAMA1, LAMA2, LAMA3, LRFN5, LRP1, LRP1B, LRP2, LRRIQ1, LRRK2, LRTM3, MACF1, MAP1B, MAP2, MGAM, MKI67, MUC16, MUC17, MUC4, MYCBP2, MYH1, MYH14, MYH15, MYH7, MYO10, MYO18B, MYO3A, MYO6, MYT1L, NBEA, NEB, NF1, NFE2L2, NID2, NOS1, NOTCH4, NRXN1, OBSCN, OTOGL, PCDH15, PCDH9, PCLO, PKHD1L1, PLCB1, PLCB4, PLXNA4, POLQ, POTEE, PREX2, PRKDC, PRUNE2, PTPN13, PTPRB, PTPRQ, RANBP2, RELN, RIMS1, RNF213, ROBO1, ROBO2, RP1, RPS6KA3, RYR1, RYR2, RYR3, SACS, SCN1A, SDK1, SF3B1, SI, SIPA1L2, SLC6A15, SLIT2, SPEN, SPTA1, SPTBN1, SYCP2, SYNE1, SYNE2, TCHH, TENM1, TENM3, TENM4, TET1, THADA, THSD7B, TP53, TPO, TRIP12, TRPS1, TTN, UNC13C, UNC79, UNC80, USH2A, VAV3, VCAN, VPS13B, VWDE, WDR87, XIRP2, ZFHX4, ZFPM2, ZNF208, ZNF638, ZNF804B
